Source: Rummagene, which extracts columns of genes from supplementary tables. Genes are given as human symbols even where the study used another organism, and not in the table's order.

Genes (918): POLH, GM2A, EFEMP2, MYBPC3, CLCN2, VCL, PAX6, HAX1, SETD5, FERMT1, TCN2, NPC1, VHL, ITGB2, SLC46A1, TMEM67, ANO10, RDH12, CRB1, MPDZ, ZMYND11, HNF4A, ADGRG6, INSR, B3GALNT2, TRIM32, CYBA, SUMF1, LDLRAP1, PTH1R, ITGA2B, CFTR, MMACHC, FLCN, CDHR1, BCKDHA, DUOXA2, BBS7, TNFRSF11B, EPHB4, ARPC1B, UNC93B1, UBE3A, POLR3A, RTN2, PYCR1, ADSL, SELENON, AATF, SLC3A1, DDHD1, RAD50, EYA1, YY1, PRG4, POLD1, AIP, L1CAM, POMGNT1, SETX, SLC19A2, MYH11, PC, ADGRG1, ASPA, MCCC2, HOXB1, USH2A, FIG4, CABP4, PIK3R1, MLH1, FANCG, SGSH, SMAD3, ABCB11, COL17A1, RAB3GAP1, CD19, SMAD6, IGSF1, MYO6, SLC12A1, ABCA4, PEX5, PYGM, MPV17, TYK2, TNFRSF13B, ERCC6L2, STRADA, CLCN1, IL17RA, NEFM, FOXN1, UROS, MSH2, EPB42, HRAS, NPC2, PAX3, PARP10, UROD, TRNT1, GNPTAB, RGR, TNNI3, ACADS, ASS1, MTTP, BRCA1, SH3TC2, HFE, SMARCB1, KIF7, TIMM8A, GALT, CUL7, MYH9, WDR1, TNNT2, CAV1, FAM20A, PNPLA6, ATRX, TCOF1, BBS5, FYCO1, RAPSN, SDHD, GNPTG, DOCK8, SMARCA2, GNS, NCF2, EBP, MSH6, OCA2, OCRL, COL5A1, MFF, PDCD10, CCN6, CYBB, NSD1, SLC39A4, CYP27A1, CHRNE, KCNQ4, SPTB, SLC2A2, GALC, BCKDHB, GTPBP3, ECEL1, CD40LG, SETD1A, TCTN2, CEP83, DARS2, RUNX1, PNPO, ACO2, TRAPPC12, COL6A3, TENM3, MEGF10, FANCI, IL7R, SSR4, LPL, SLC26A2, MAGED2, PRX, LAMA3, IL12RB1, BPTF, CDH23, GBA1, PANK2, PLA2G6, KPTN, COL1A2, NTRK1, ERLIN1, SFTPB, CLN6, NHS, TNFRSF1A, SLC25A13, BBS1, STX1B, TCF12, FGF8, SLC34A1, TP53, BAP1, ALDOB, GLI2, SERPING1, NBEAL2, MCOLN1, PHEX, ZNF469, ACE, TECTA, EDN3, FGD4, CAST, TSC2, IRF6, CC2D2A, TPM2, LAMA2, CP, AFG3L2, HOGA1, CYP17A1, HEXB, F13A1, LIPC, ACADVL, RASGRP2, CTSD, TJP2, TAT, MYO15A, SDCCAG8, MAP3K7, PGK1, TCIRG1, EXOSC3, SERPINB7, SCN9A, LMNA, GLMN, TCF4, CLDN16, ZFYVE26, NEK1, COL11A2, FH, HMBS, TRIP12, EFTUD2, DDC, ACBD6, ABCA3, ZFP36L1, HMGA2, SERPINA7, OPA1, TGM1, MAT1A, NEB, PRRT2, F8, TPO, DRC2, PRPF31, ZMYND10, SCAPER, NF1, COX4I1, PRKCSH, MYH6, GCK, DNAI2, KCNQ2, GLB1, CYP11B1, TREX1, SLC6A19, EPM2A, EIF2AK4, SDHB, HR, POLE, KLK4, SERPINC1, ABCA1, GATA2, TEX14, NPHS1, AGXT, TNFRSF11A, HBB, ADGRV1, DNAAF11, ERCC2, CDAN1, ECM1, PHKB, SP110, CD40, PINK1, CACNA1A, TFAP2B, WDR26, DNAAF3, IL2RG, TSHR, OPN1MW, FLNC, STAG3, G6PC3, AGA, LDLR, CHD7, CAPN3, SLC6A8, SGCA, PIEZO2, WFS1, FBN1, DNAH1, POLG, SLC9A3, CD46, ATL1, COL9A2, CYLD, MYL3, CCDC40, OPHN1, STAT3, ROGDI, MFN2, EPCAM, PHYH, SLC5A1, PDE6A, SETD2, AFG2A, DLAT, CBS, XPA, EXT1, FGFR3, GNAL, KMT2D, WNT10A, RNF168, RBM10, USP45, NPHP4, HJV, PCCA, SLC7A9, FMR1, BUB1B, HSD17B4, GMPPB, TMEM70, GAA, SPG11, CTNS, SGCB, NR4A2, CLN3, NFIX, PTCH2, RB1, MTMR2, ANO5, MEN1, UPF3B, C4A, DSPP, COL2A1, HGD, WRN, TMEM260, SLC7A7, RRM2B, ALPL, EPG5, DIAPH1, CARD9, YY1AP1, KMT2A, OPTN, LCAT, ACP5, DVL1, EIF2B3, GFAP, CEP290, ALS2, GRIP1, TMPRSS15, SLC25A20, LCT, BRIP1, ARID1B, PQBP1, COG7, CASP14, ABCC6, STXBP1, PTCH1, CTSK, ALOXE3, GPR143, DNAAF1, ABCA12, RPGRIP1, ASL, DDHD2, ANTXR2, USB1, DDX41, ETHE1, MAN1B1, RAD51C, AMN, FLNA, NBAS, AGPAT2, ERCC5, SLC33A1, WARS2, SPATA7, SLC45A2, UBE3B, PCBD1, EYA4, CTSA, RAI1, GLRB, CLCNKB, DSG2, SPRED1, CYP21A2, ATP6V0A2, CNGA3, MPZ, CYP27B1, FTH1, ABCC2, DPYD, TBX4, IQSEC2, NAGS, SMARCA4, ATP6V0A4, RPL11, CREBBP, TNNT1, SLC26A3, POGZ, AIRE, TAP2, CDKL5, LRPAP1, IVD, DLL3, ALDH7A1, TRAPPC2, GLI3, COL6A1, DNAH5, GYG1, TTN, EPOR, HPS1, FANCC, CPS1, CTSB, COQ8A, MMAA, PRODH2, LIPE, ADAMTS13, CRELD1, DYSF, SKIC3, SLC12A3, GALNT3, WDR19, RUNX2, WDR62, EDNRB, MYH3, HEPACAM, EIF2B5, TULP1, PLOD1, FAS, SGCD, PRUNE1, A3GALT2, STXBP2, ARSA, CRTAP, ABCC8, APC, GLRA1, HADHB, OTOF, VWF, TGFBR1, SCYL1, HADH, GJA8, ATP2A2, GANAB, CTCF, MUTYH, CYP11A1, STAT1, STRC, SH3PXD2B, SLC2A1, TBX19, VEGFA, PROM1, PEX1, SLC22A5, ATP2A1, AASS, CLU, PARN, MTM1, GH1, IFT140, SMARCE1, PDE6B, MME, MAN2B1, POGLUT1, PDHA1, INPPL1, AVPR2, DISC1, KAT6B, ANKH, DES, HES7, ANKRD11, OTOGL, FERMT3, PGAP3, MFRP, ENAM, TMC8, MYCBP2, PPOX, CA2, HMGCL, RPS19, GCKR, CPOX, FLT4, EHMT1, TTC7A, BSCL2, C19orf12, SLC26A4, KCNQ1, KIF21A, SIL1, DYRK1A, AMT, FKRP, ABCB4, RBCK1, DONSON, MECP2, DLGAP3, TFAP2A, CLCN7, NT5C3A, FRAS1, NPR2, HNF1A, SLC16A1, GUCY2D, ESRRB, DCX, CA4, SPART, TTR, ITGB4, FGFR1, CUL4B, SLC52A3, APOB, SLC34A2, SEC63, CDH3, COL1A1, AIPL1, TYMP, KIT, CYP4V2, SLC25A3, GCDH, MCM3AP, P3H1, HEXA, MMP2, GAMT, TTC19, ACTG1, PABPN1, TRHR, CFB, XDH, MAOA, HTRA2, AAAS, ZEB2, EDAR, FASLG, MYO7A, AXIN2, EXT2, TOE1, SPG7, CTSH, PNKP, ATP7A, USP9X, ELN, PSMC3IP, THRB, LIFR, WHRN, FRMD7, PNPLA2, GALNS, ETFA, STAR, ABCA7, LGI1, STK11, MPI, RBBP8, CLPB, ARSB, KMT2C, UNG, LZTR1, AR, COL7A1, XYLT1, KSR2, BLM, DDB2, TRPS1, BBS9, CTH, F2, WAS, PSTPIP1, NDE1, CSF1R, RBM27, DSP, ACOX1, NAGLU, FECH, PMM2, KDM5C, MID1, LRPPRC, ALG1, CCDC50, SURF1, HPSE2, KIF5A, GNAS, MOCS1, PKD2, EIF2B2, NLRP7, SLC1A4, AHI1, SERPINF1, RYR1, GSS, OBSL1, SMAD4, PKD1, DEPDC5, ZAP70, GFPT1, DICER1, SLC5A5, PEX6, HNF1B, PAH, VPS33B, CETP, CSTB, SLC4A1, COL3A1, SYNE1, ATP8B1, CRPPA, B4GALNT1, BEST1, ERCC6, TRPV3, BCOR, FANCA, PCK1, PKHD1, TPRN, SCN5A, HSD11B2, G6PD, SERPINF2, TKT, VLDLR, SZT2, HADHA, TRPV4, REEP1, VPS13A, SGPL1, HNRNPU, SMC1A, UMOD, HMOX1, IKBKG, HBA2, SMPD1, SPG21, RNASEH2C, PMP22, PLCD1, TMEM127, FXN, GLDC, OPLAH, CTC1, RNASET2, ITPR1, TDRD9, COL4A3, TPP1, PPM1D, IDS, PTPRQ, SMN1, PCCB, VDR, IDUA, MCPH1, MCM5, OAT, CCNO, BRCA2, CCDC39, GRHL3, PRKAR1A, MLC1, PRSS56, NIPBL, OTC, VPS13B, CACNA1F, SF3B4, ANK1, PHKA2, XPC, SPINK5, COLEC11, SCARB2, LRTOMT, RRP8, MVK, SEC23B, TMEM230, SGCE, RASA1, BRPF1, PPT1, COL4A5, TBX5, CYP2C9, RAD51D, ATP13A2, PLP1, TK2, SLC52A2, HOXA1, PLEKHG5, PCNT, RARS1, CPT1A, USH1C, TOPORS, SCN1A, ENG, ADAR, THAP1, GUCY2C, CHEK2, CCM2, SLC4A11, ATP1A2, NF2, PUF60, UNC13D, USH1G, ADAMTSL4, FOXP3, CLCN5, ZMPSTE24, MKS1, NCF1, PSENEN, PLAA, RET, RECQL4, AP3D1, ABCD1, COL5A2, UBR1, SPTBN5, EVC2, LAMB3, ACAN, DLD, EDA, CHD8, CSPP1, DMD, CHRNG, LIPH, LAMB2, PRKN, ALDH3A2, ATP2C1, MTHFR, ATM, BMPR2, NANS, TINF2, TTPA, ACAT1, SUCLA2, KCNH2, NPHS2, LPIN1, ANOS1, TRPC6, AARS2, GATA3, COL6A2, RPS6KA3, TMC1, ITGB3, PEPD, SLC30A10, IFNGR2, ATP6V1B1, EVC, PLEC, DOCK6, PYGL, COQ8B, WDR45, NR5A1, PAX9, TNNI2, NEU1, F10, ATP7B, LAMC2, CNGB3, BRAT1, LYST, HSPA9, POMT1, PORCN, COL11A1, CDH1, TUBGCP6, MTRR, CHD2, DPY19L2, CIITA, ALOX12B, DHCR7, CDKN2A, PALB2, SLC5A2, AP4B1, WNT10B, CLCN4, ACVRL1, WDR73, F5, GRN, PKLR, FANCD2, PIEZO1, CASR, CCDC88C, AAGAB, ESPN, INPP5K, OFD1, HPRT1, TG, TFR2, C3, CPT2, TDP2, SUCLG1, SMARCAL1, POLR3B, FOXG1, WT1
Column: pcbi.1008605.s015.csv--gene_symbol
Caption: predicted repair genotype frequencies (r = 0.98) for a particular gRNA lib-SA target pair (**S1 Table**)  The designed lib-SA target library of 1,927 intron-exon sequences and associated 4,000 gRNA sequences.The Designed 61-bp target site (37i-24e, AG) column contains the designed target sequences. The Designed gRNA (NGG orientation, 19 and 20) column contains the gRNA sequences. The exon_start column contains positions relative to the Genome Reference Consortium Human Build 37 (GRCh37) [52].(CSV)  Click here for additional data file

Paper: PMC7819613
